Paper: PMC10806268 (part 18 of 167)
Source: Rummagene, which extracts columns of genes from supplementary tables. Genes are given as human symbols even where the study used another organism, and not in the table's order.

Column: mmc5.xlsx-h_all_v2022_1_Hs_symbols-Unnamed_80
Genes (2149): AADAT, AARS2, AASDH, ABCA1, ABCB11, ABCB8, ABCC8, ABCD1, ABCG1, ABHD12, ABI1, ABL2, ACACA, ACADVL, ACAN, ACAP2, ACER3, ACO1, ACOX2, ACP5, ACSBG1, ACSF3, ACSL5, ACSS2, ACTA2, ACTB, ACTG1, ACTN2, ACTR8, ACVR1, ACVR1B, ACVR2A, ACVR2B, ADAM17, ADAMDEC1, ADAMTS13, ADAMTS17, ADCY2, ADCY3, ADCY6, ADCY7, ADCYAP1, ADCYAP1R1, ADD1, ADGRA2, ADGRB3, ADGRE2, ADGRF5, ADGRG3, ADGRL1, ADH1C, ADIPOQ, ADORA2A, ADRA1A, ADRA2C, ADRB1, ADRB2, AFDN, AFG1L, AGA, AGBL4, AGL, AGO1, AGRN, AGTR2, AGXT, AHI1, AIFM2, AIMP2, AKAP12, AKAP13, AKAP6, AKIRIN1, AKR1C1, AKR1C4, AKT1, AKT1S1, AKT2, AKT3, ALDH1A1, ALDH1L1, ALDH1L2, ALDH7A1, ALDOA, ALKBH1, ALPK2, ALS2, ALX4, AMIGO2, ANAPC2, ANGEL2, ANK3, ANKRD13B, ANO1, ANO4, ANP32B, ANXA1, ANXA2, ANXA3, ANXA6, ANXA8, AP1G1, AP1S2, AP2A1, APBB1, APC, APC2, APLF, APLN, APLNR, APLP2, APOA1, APOA2, APOA5, APOB, APOC4, APOE, APP, AQP4, AQP6, AR, ARF1, ARF3, ARHGAP29, ARHGAP35, ARHGAP4, ARHGAP42, ARHGAP8, ARHGEF10, ARHGEF38, ARHGEF7, ARID1A, ARID4B, ARL6IP1, ARSB, ASCL1, ASCL2, ASIP, ASPH, ASS1, ATF2, ATF4, ATG10, ATG9A, ATIC, ATOH1, ATP11A, ATP13A2, ATP1A2, ATP1A4, ATP1B1, ATP1B2, ATP1B4, ATP2A1, ATP2A2, ATP2B1, ATP5PB, ATP5PF, ATP6V0A1, ATP6V0A2, ATP6V0B, ATP6V0D1, ATP6V0D2, ATP6V0E2, ATP6V1C2, ATP6V1D, ATP6V1F, ATP7A, ATP8B3, ATR, ATRX, AURKA, AURKAIP1, AURKB, AVP, AVPR1A, AWAT1, AXL, B3GAT2, B4GALT1, B4GALT5, B4GALT7, BACE2, BAG3, BAK1, BATF, BAX, BBS2, BBS4, BCL11A, BCL2, BCL2L1, BCL2L2, BCL6, BCL9L, BCO1, BDKRB2, BECN1, BET1L, BFSP1, BGN, BIK, BIN2, BIRC2, BIRC3, BIRC7, BLM, BLMH, BMERB1, BMP10, BMP2, BMP4, BMP5, BMP6, BMP8A, BOK, BPI, BPIFA1, BRAF, BRD1, BSG, BTNL2, BTRC, BUB1B, BUD13, C1GALT1C1, C1QL1, C2CD3, C3, C3AR1, CA9, CAB39L, CABP2, CACNA1A, CACNA1I, CACNB1, CACNG7, CALHM3, CALM1, CALM3, CALN1, CALR, CALU, CAMK1D, CAMK2A, CAMKK2, CAMSAP2, CANX, CAP2, CAPN1, CAPN3, CAPRIN2, CAPZA2, CARD16, CARD9, CASP1, CASP2, CASP9, CASR, CATSPER3, CATSPERE, CBLL1, CBLN1, CCDC124, CCDC14, CCDC22, CCDC40, CCDC85C, CCL1, CCL14, CCL2, CCL21, CCL23, CCL25, CCL3, CCL3L1, CCL4, CCN3, CCNA1, CCND1, CCND2, CCNI, CCR2, CCR7, CCSAP, CCT3, CCT4, CD163, CD19, CD1E, CD200R1, CD22, CD274, CD28, CD2AP, CD300A, CD34, CD3E, CD46, CD59, CD74, CD80, CD81, CD84, CDC14A, CDC25A, CDC26, CDC42, CDC42EP4, CDC73, CDH1, CDH19, CDH20, CDHR3, CDK11B, CDK13, CDK2, CDK5R1, CDK5R2, CDK5RAP2, CDKL3, CDKN1A, CDKN1B, CDKN1C, CDY1, CEBPA, CEBPB, CEBPD, CEBPG, CECR2, CELSR2, CEP192, CEP290, CEP97, CERS1, CERS6, CES4A, CETN2, CFAP52, CFAP54, CFP, CHADL, CHAT, CHD1, CHD3, CHEK2, CHFR, CHL1, CHMP1A, CHMP1B, CHMP2A, CHMP4A, CHMP4C, CHMP5, CHMP7, CHP1, CHPF2, CHRM2, CHRM3, CHRNA4, CHRNA6, CHRNA7, CHRNA9, CHRNB1, CHRNB2, CHRNB3, CHST11, CHST7, CHSY1, CIB1, CIMAP1A, CIRBP, CIT, CITED1, CKAP5, CKS2, CLASP2, CLCA4, CLCF1, CLCN3, CLCN6, CLDN4, CLDN9, CLEC7A, CLK2, CLN3, CLN8, CLSTN1, CLTCL1, CLU, CMA1, CNGA3, CNIH2, CNIH3, CNNM1, CNOT7, CNP, CNR1, CNST, CNTD1, CNTNAP2, CNTROB, COL13A1, COL15A1, COL16A1, COL2A1, COL3A1, COL4A1, COL4A3, COL4A5, COL5A3, COL8A2, COLQ, COMMD1, COMMD6, COMP, COPS5, COPS6, COPZ1, COPZ2, COX11, COX5A, COXFA4, CPAMD8, CPEB1, CPEB2, CPLX2, CPNE3, CRABP2, CRB1, CRB2, CREB1, CREB3L4, CRK, CRKL, CROCC, CRP, CRY2, CRYAB, CRYGD, CRYL1, CRYZ, CSDE1, CSF2RA, CSF2RB, CSK, CSNK1A1, CSNK2B, CST2, CTCF, CTDP1, CTH, CTLA4, CTNNB1, CTNND1, CTNS, CTSD, CTSE, CTSG, CTSH, CTSL, CTSV, CTTN, CUEDC2, CUL4A, CX3CL1, CXADR, CXCL1, CXCL8, CXCL9, CXCR1, CXCR2, CXXC1, CYBB, CYCS, CYFIP1, CYP11B1, CYP11B2, CYP19A1, CYP1B1, CYP26B1, CYP27B1, CYP2C8, CYP2J2, CYP3A7, CYP4F12, DAAM2, DAB1, DAB2IP, DAD1, DAPK1, DAPK2, DAPP1, DAW1, DBH, DBN1, DBNL, DCTN1, DCTN2, DDB2, DDHD2, DDIT4, DDR2, DDX20, DDX39B, DDX3X, DDX46, DDX5, DECR2, DEFB1, DEFB107B, DEPTOR, DES, DGAT1, DGAT2, DGUOK, DHRS3, DHRS7C, DHX36, DIAPH1, DICER1, DKC1, DKK3, DKKL1, DLG1, DLG5, DLL4, DLX6, DMD, DNAAF4, DNAH9, DNAI3, DNAJA4, DNAJB2, DNAJB9, DNAJC13, DNAJC2, DNAL1, DNMBP, DNMT1, DNMT3L, DNPH1, DOCK10, DOCK11, DPEP2, DPF2, DPH1, DPP10, DPP4, DR1, DRD1, DSC2, DST, DTNBP1, DTX3L, DUOX2, DUS2, DUSP1, DUSP15, DUSP6, DVL2, DVL3, DXO, DYNC1I2, DYNC1LI1, DYNLL1, E2F2, ECE1, ECHDC1, ECT2, EDAR, EDN1, EDNRA, EEA1, EEF1B2, EEF1D, EEF2K, EFEMP1, EFNA5, EFNB3, EGF, EGFR, EGR1, EHD4, EIF2AK2, EIF2AK3, EIF2S1, EIF2S2, EIF3B, EIF4H, EIF5, EIF5A, ELAVL4, ELK4, ELN, ELOB, ELOVL2, ELOVL6, ELOVL7, EMC6, EMC7, EMD, EMILIN1, EMP2, ENKUR, ENPEP, ENPP7, ENTHD1, ENTR1, EP300, EP400, EPAS1, EPB41, EPB41L5, EPHA10, EPHA4, EPHA5, EPHA7, EPHB1, EPHB2, EPHB3, EPM2AIP1, EPN1, EPO, ERAL1, ERBB4, ERCC2, ERCC3, ERCC8, ERFE, ERGIC2, ERLIN2, ERMAP, ERN1, ERN2, ETHE1, EVC2, EXOC5, EXOC7, EXOSC3, EXOSC7, EXT1, EYA1, EZH1, F11R, F2RL1, F3, FABP3, FADS1, FADS6, FAF1, FAM20A, FAM89B, FASLG, FASN, FASTKD2, FBLN5, FBXL20, FBXO2, FBXO22, FBXO5, FBXO7, FBXO8, FBXW11, FBXW7, FCER1G, FCGR2B, FCGR3A, FCRL3, FER, FERMT1, FES, FGA, FGB, FGD2, FGD5, FGF10, FGF14, FGF3, FGF7, FGF8, FGFR4, FGG, FGL2, FGR, FITM2, FKBP1B, FKBP2, FLCN, FLG2, FLNA, FLOT2, FLRT1, FLT3LG, FMR1, FN1, FNIP1, FOLR1, FOXH1, FOXL2, FOXN3, FOXO3, FOXP1, FOXS1, FPGS, FPR2, FRAT2, FRS2, FSCN2, FSHB, FUNDC1, FURIN, FUS, FUT5, FUT8, FUZ, FXYD3, FYN, FZD1, FZD2, FZD3, FZD4, FZD6, G6PC1, G6PD, GAB3, GABRA4, GABRD, GABRG2, GAD1, GAK, GAL, GALNTL6, GATA3, GBP4, GCDH, GCGR, GCLC, GCNT4, GCSAML, GDA, GDF15, GDF6, GDF7, GFRA4, GGA3, GGNBP2, GH1, GHR, GHRHR, GHRL, GIP, GJA1, GJA5, GJB6, GJC3, GLMP, GLO1, GLUD1, GLYATL3, GLYR1, GMFB, GML, GMNN, GNA13, GNAI2, GNAI3, GNAL, GNAS, GNB1, GNB2, GNB4, GNB5, GNG12, GNGT1, GNMT, GOLGA8A, GORASP2, GOT1, GP9, GPAM, GPC4, GPC5, GPD1L, GPIHBP1, GPLD1, GPR137B, GPR17, GPR174, GPR21, GPR27, GPR3, GPR88, GPRIN1, GPS1, GPX1, GPX3, GRAMD2A, GRAMD2B, GRB2, GRIK5, GRIN1, GRIN2A, GRIN2B, GRIN3A, GRK5, GRK7, GRM1, GRM4, GRN, GRP, GSK3B, GSS, GSTA5, GSTM3, GSTP1, GTF2F2, GTF2H1, GTF2H5, GTSF1, GUCY1A1, GYG1, GYS1, GYS2, H2AC13, H2AC14, H2AC16, H2AC18, H2AC19, H2AC20, H2AC4, H2AC8, H2AJ, H2AZ1, H2BC10, H2BC11, H2BC12, H2BC12L, H2BC14, H2BC15, H2BC26, H2BC4, H2BC6, H2BC8, H3-3A, H3-3B, H3-4, H3C11, H4C11, H4C12, H4C15, H4C4, H4C5, H4C6, H4C8, H4C9, HACD2, HACD4, HAND1, HAND2, HAT1, HAUS1, HAVCR2, HBA2, HBG2, HCFC1, HCK, HCLS1, HCN1, HCRT, HCRTR2, HDAC1, HDAC7, HDGF, HDGFL3, HEMK2, HES1, HEXA, HEXB, HEXIM2, HEY2, HGF, HGS, HIP1, HIP1R, HLA-A, HLA-C, HLA-DOA, HLA-DOB, HLA-DQA1, HLA-DRA, HLA-DRB1, HLA-DRB3, HLA-G, HLCS, HLX, HMCN2, HMGA1, HMGB1, HMGCS2, HMOX1, HNRNPA2B1, HNRNPA3, HNRNPAB, HNRNPC, HNRNPU, HOXA10, HOXA11, HOXB6, HOXC4, HOXD9, HPCA, HPGDS, HPR, HPSE, HPSE2, HRAS, HS3ST3A1, HS3ST3B1, HSD17B11, HSD17B12, HSD17B8, HSD3B2, HSF1, HSP90AA1, HSPA12A, HSPA13, HSPA1A, HSPA1L, HSPA5, HSPD1, HTN1, HTR2B, HYAL1, HYAL2, IAPP, ICA1, ICOSLG, ID1, IDE, IDH1, IDH2, IFNA10, IFNA17, IFNA21, IFNA4, IFNAR1, IFNAR2, IFNG, IFNGR2, IFRD1, IFT122, IFT81, IGF2, IGF2BP1, IGF2BP2, IGFBP1, IGFBP4, IGFBP7, IGFN1, IGSF11, IGSF9B, IK, IKBKE, IKBKG, IL10, IL12A, IL12B, IL13, IL13RA1, IL17A, IL17RE, IL18, IL1A, IL1B, IL2, IL20RB, IL21, IL23A, IL24, IL27, IL27RA, IL36RN, IL4, IL6, IL6R, IL7R, ILDR2, INCENP, ING5, INPP5F, INPP5J, INPP5K, INS, INSIG1, INTS14, INTS7, IPO8, IQCB1, IQGAP3, IQSEC2, IRAK2, IRS1, IRS2, ISL1, ISL2, ITGA10, ITGA2, ITGA3, ITGA5, ITGB1, ITGB1BP1, ITGB2, ITGB3, ITPKA, ITPR1, ITPR2, JADE1, JAK1, JAK2, JAK3, JAM2, JARID2, JCHAIN, JUN, JUP, KANK1, KARS1, KAT2A, KAT2B, KAT7, KAZN, KCNA10, KCNA2, KCNA3, KCNA5, KCNC2, KCNE2, KCNG2, KCNH3, KCNIP2, KCNJ11, KCNJ14, KCNJ8, KCNK13, KCNN2, KDF1, KDM1A, KDM3A, KDM5B, KDM5C, KEL, KHK, KHNYN, KIF13A, KIF16B, KIF18B, KIF1A, KIF25, KIF3A, KIF5B, KIRREL1, KIT, KLF1, KLF13, KLHL22, KLK13, KLK5, KLRK1, KMO, KNG1, KPNB1, KRT16, KRT3, KRT5, KRT72, KRTAP2-1, KRTAP22-1, KRTAP6-1, LAMA3, LAMA5, LAMP3, LAMTOR5, LAPTM5, LARS1, LBX1, LCA5, LCK, LCMT1, LCP1, LDHA, LDLRAP1, LEF1, LEP, LEPR, LGALS9, LGMN, LHX4, LIAS, LILRB1, LIMK1, LIMK2, LIN7C, LIPH, LIPI, LIPM, LLPH, LMNA, LMNTD1, LMX1A, LPAR1, LPAR3, LPCAT1, LRFN5, LRG1, LRP1, LRP2, LRP6, LRRC15, LRRC38, LRRC52, LRRK2, LRWD1, LSS, LTA4H, LTBP3, LTF, LTO1, LY6K, LYN, MAD2L1, MAD2L2, MADD, MAGOH, MAN1B1, MANBA, MAOB, MAP10, MAP1A, MAP1B, MAP1LC3A, MAP1LC3C, MAP2, MAP2K1, MAP2K4, MAP2K6, MAP2K7, MAP3K10, MAP3K5, MAP4, MAPK1, MAPK10, MAPK11, MAPK13, MAPK14, MAPK15, MAPK7, MAPK9, MAPRE1, MAPRE2, MAPRE3, MAPT, MARK2, MAS1, MAS1L, MAST1, MBL2, MC3R, MCM2, MCM3AP, MCRS1, MDFI, MDFIC, MECP2, MED21, MEN1, METTL21C, METTL22, METTL23, METTL25B, METTL2A, MFSD2A, MGST2, MID1, MID2, MIER1, MINK1, MISP, MKS1, MLH1, MLST8, MMP26, MMP9, MNDA, MOAP1, MOGAT1, MORC2, MORC3, MPDZ, MPLKIP, MPPE1, MPV17, MRC1, MRE11, MRGBP, MRPL15, MRPL30, MRPL49, MRPS33, MSI2, MSTN, MT-CO2, MT-ND1, MT-ND4, MTA3, MTBP, MTHFD1, MTMR9, MTNR1A, MTOR, MTPAP, MTTP, MUC1, MYC, MYCBP2, MYH6, MYH8, MYH9, MYLK2, MYMK, MYO15A, MYO16, MYO18B, MYO1B, MYO7A, MYOD1, MYSM1, N4BP2L2, NAB2, NALCN, NBR1, NCAPG2, NCAPH, NCCRP1, NCK1, NCK2, NCKAP1L, NCOA4, NCOR1, NCOR2, NCR3, NDNF, NDUFA11, NDUFA6, NDUFA9, NDUFAF1, NDUFB10, NDUFB11, NDUFB4, NDUFS1, NDUFV2, NECTIN3, NEK10, NEK6, NEU2, NEU4, NEUROD2, NFATC4, NFE2L2, NFYC, NGF, NHERF4, NIBAN2, NIPA1, NIPSNAP2, NKD2, NKG7, NKX2-5, NLRP6, NLRP7, NME4, NME9, NMUR2, NNMT, NOG, NONO, NOP2, NOPCHAP1, NOS1, NOS1AP, NOTCH1, NOTCH2NLA, NOTCH4, NPAS2, NPHS1, NPM1, NPPA, NPRL3, NQO1, NR1H2, NR1H4, NR2E1, NR4A3, NRG1, NRG3, NRN1L, NSUN2, NSUN6, NT5C1B, NT5C3A, NTHL1, NTNG2, NTRK1, NTRK2, NTRK3, NUDT21, NUF2, NUMA1, NUMB, NUP107, NUP133, NUP37, NUP50, NUP54, NUP85, NUP98, NUPR1, NUS1, OASL, OCA2, OGDH, OLFM1, ONECUT1, OOEP, OPRK1, OPRL1, OPRM1, OR10J5, OR1A2, OR1N2, OR4C11, OR51E1, OR52B4, OR52B6, OR7D4, OR8A1, ORAI2, OSBPL6, OSBPL7, OSBPL8, OSER1, OTC, OTUD4, OTUD6B, OXCT1, P2RX3, PABIR1, PABPC1, PABPC1L, PACS2, PACSIN3, PADI2, PAFAH1B1, PAFAH2, PAGE4, PAK1, PAK2, PAK4, PALS1, PAPOLB, PARD6A, PARK7, PARL, PARM1, PARP1, PARP9, PATJ, PAX2, PAX3, PAXBP1, PBX1, PBX2, PC, PCDHGA3, PCLO, PCM1, PCSK1N, PDE1B, PDE2A, PDE4B, PDE8B, PDGFB, PDIA3, PDLIM5, PDS5B, PDX1, PDZK1, PELI3, PER1, PER2, PEX1, PEX13, PEX5L, PFKFB1, PGAM5, PGLYRP2, PHACTR4, PHC1, PHF13, PHF2, PHLPP2, PHOX2B, PICK1, PID1, PIGS, PIGV, PIGW, PIGX, PIK3CA, PIK3CB, PIK3CD, PIK3R1, PIK3R2, PIK3R4, PIM1, PIM3, PINK1, PINX1, PITPNM2, PITRM1, PITX1, PITX2, PKD1L2, PKD2, PKD2L2, PKIA, PKLR, PKM, PLA2G10, PLA2G15, PLA2G2A, PLA2G3, PLA2G4E, PLA2G5, PLA2G6, PLCB1, PLCB2, PLEKHG2, PLEKHG5, PLEKHG7, PLEKHO2, PLK1, PLK4, PLPPR4, PLS1, PLXNA3, PLXNA4, PLXND1, PMAIP1, PMEL, PML, PNMT, POLA2, POLB, POLD2, POLR1E, POLR2A, POLR2B, POLR2D, POLR2H, POLR3F, POLRMT, POM121, POP4, POPDC1, POPDC2, POR, POU5F1, PPARA, PPARD, PPEF2, PPFIA3, PPIB, PPIH, PPM1B, PPM1H, PPP1R12A, PPP1R8, PPP2CB, PPP2R5A, PPP3CB, PPP3CC, PPP3R1, PPP3R2, PPP4C, PPP4R3B, PPP6R1, PPT1, PRDM1, PRDM14, PRDM8, PRDX3, PRDX5, PRELID1, PRICKLE1, PRICKLE4, PRKAA1, PRKACG, PRKAG1, PRKAG2, PRKAG3, PRKAR1A, PRKAR2A, PRKCA, PRKCB, PRKCE, PRKCI, PRKCQ, PRKD1, PRKD2, PRKN, PRKX, PRLR, PRM2, PRNP, PROK1, PROKR2, PRORP, PROS1, PROX1, PRPF19, PRR7, PRRT2, PRTN3, PSEN1, PSG9, PSMA5, PSMA8, PSMB10, PSMB2, PSMB3, PSMB5, PSMB6, PSMB7, PSMB8, PSMB9, PSMC3, PSMC5, PSMD12, PSMD3, PSMD4, PSMD9, PSME1, PSME2, PSMG2, PSPC1, PSRC1, PSTK, PTAFR, PTEN, PTGER1, PTGER2, PTGES2, PTH, PTH1R, PTH2R, PTK2, PTK2B, PTK7, PTPN11, PTPN2, PTPN22, PTPN9, PTPRC, PTTG2, PURB, PUSL1, PVR, PYCARD, PYHIN1, QPRT, QRFP, RAB1B, RAB31, RAB35, RAB3C, RAB3GAP1, RAB5A, RAB6A, RAB6B, RAC1, RAC2, RACK1, RAD17, RAD21, RAD23B, RAD51, RAD51C, RAD51D, RAD54B, RAET1E, RAG1, RAG2, RALA, RALB, RALBP1, RALGAPA2, RAMAC, RANBP2, RAP1GAP2, RAPGEF2, RAPGEF6, RARA, RARB, RARG, RASAL1, RASD2, RASGRF2, RASSF1, RB1, RBBP4, RBBP7, RBM38, RBM42, RBM47, RBP1, RBPJ, RC3H1, RDH5, REC8, RECQL, RECQL5, RELA, RESF1, REST, RETN, RFC4, RFK, RFPL1, RHCG, RHOA, RHOB, RHOC, RHOD, RHOG, RHOQ, RICTOR, RIF1, RINL, RIPK1, RMI1, RMND1, RNASEH2B, RNF10, RNF139, RNF183, RNF220, RNF8, RNPS1, ROBO2, ROCK1, ROCK2, ROR1, ROR2, RPGRIP1L, RPL14, RPL18A, RPL19, RPL21, RPL23, RPL27A, RPL29, RPL37, RPL4, RPL9, RPLP0, RPLP1, RPS15, RPS2, RPS24, RPS27L, RPS3, RPS3A, RPTOR, RPUSD2, RRAS2, RREB1, RRM2, RTEL1, RTN4, RTP1, RUNX1, RUVBL1, RUVBL2, RXRA, RXRB, S100A7, S1PR1, SACS, SALL4, SAMD4B, SASS6, SATB2, SAXO1, SAXO2, SBDS, SBSPON, SCARB1, SCG3, SCGN, SCLY, SCN1A, SCN2A, SCN2B, SCN4B, SCNN1D, SCNN1G, SCYGR4, SDC2, SDCBP, SDE2, SDR16C5, SEC11C, SEC13, SEC24A, SEC24B, SEC24D, SELENON, SELENOS, SELPLG, SEMA4A, SEMA7A, SEPHS1, SEPTIN3, SEPTIN7, SEPTIN9, SERINC2, SERP1, SERP2, SERPINE1, SESN2, SETD2, SETD6, SETDB2, SETMAR, SF3A2, SFPQ, SFRP1, SFRP2, SGF29, SH2D1B, SH3BP2, SH3PXD2B, SH3RF2, SHB, SHH, SHISA6, SHLD3, SHROOM1, SHTN1, SIRT1, SIRT2, SIRT6, SIVA1, SIX1, SKI, SKIL, SKP2, SLAMF1, SLAMF6, SLC11A1, SLC13A4, SLC15A1, SLC15A2, SLC16A1, SLC16A10, SLC16A9, SLC18A2, SLC19A1, SLC1A4, SLC1A6, SLC1A7, SLC20A2, SLC22A2, SLC22A4, SLC24A5, SLC25A12, SLC25A24, SLC26A3, SLC26A6, SLC27A1, SLC27A3, SLC27A4, SLC27A5, SLC2A1, SLC2A13, SLC2A5, SLC2A8, SLC2A9, SLC34A3, SLC38A3, SLC38A4, SLC39A10, SLC45A2, SLC4A1, SLC4A9, SLC5A1, SLC5A6, SLC6A4, SLC7A1, SLC7A3, SLC8A1, SLC8A2, SLC8B1, SLC9A1, SLC9A3, SLC9C2, SLF1, SLIT2, SLITRK1, SLITRK4, SLITRK5, SLITRK6, SMAD1, SMAD4, SMAD5, SMAD7, SMAP1, SMARCB1, SMG8, SMO, SMOX, SMPD3, SMS, SMURF1, SMYD2, SMYD3, SNAI2, SNAP91, SND1, SNF8, SNRNP27, SNW1, SNX10, SNX30, SNX4, SNX7, SOAT1, SOCS1, SOCS5, SOD1, SOD2, SORCS2, SORL1, SOX21, SOX9, SPC25, SPDYE14, SPG11, SPHK1, SPICE1, SPINK1, SPN, SPOP, SPP1, SPRED1, SPRED2, SPTBN2, SPTSSA, SQSTM1, SRC, SREBF1, SRF, SRMS, SRSF4, SS18L1, ST6GAL1, ST8SIA2, ST8SIA4, STAC3, STAMBP, STARD10, STARD13, STARD3, STARD3NL, STAT3, STAU2, STC2, STIMATE, STING1, STK3, STK39, STMN2, STMND1, STOX1, STX5, STX7, SULT1A1, SULT1E1, SUV39H1, SYCE1, SYCP2L, SYF2, SYK, SYN1, SYN2, SYNJ1, SYT1, SYT11, SYT2, SYT7, TAB1, TAB2, TAB3, TACR1, TACSTD2, TADA2B, TAF15, TAF1D, TAF3, TAF6L, TAF9, TAFA3, TAOK1, TARM1, TASOR, TAT, TATDN3, TBC1D10A, TBC1D14, TBPL1, TBX1, TBX19, TBX20, TBX3, TBX5, TBXT, TCAP, TCF7, TCHH, TCHP, TCTN1, TENM3, TENT2, TERB2, TERF1, TERF2IP, TERT, TESK1, TF, TFAM, TFAP2A, TFAP2C, TFIP11, TFRC, TGFB3, TGFBI, TGFBR1, TGFBR2, TGS1, THBS1, THG1L, THOP1, THUMPD2, TICRR, TIGAR, TIRAP, TKFC, TKTL1, TLN1, TLR2, TLR3, TLR4, TLR7, TM9SF2, TMBIM1, TMED10, TMEM106A, TMEM120B, TMEM127, TMEM237, TMEM259, TMEM64, TMEM67, TMEM9, TMOD2, TMOD4, TMPO, TMPRSS12, TMTC1, TNFAIP6, TNFRSF10A, TNFRSF1B, TNKS2, TNNI1, TNNI3, TNR, TNRC6B, TOP1, TOP2B, TOX3, TP53, TP53AIP1, TP53I3, TP63, TPH2, TPPP2, TPTE, TPX2, TRAF6, TRAFD1, TRAK1, TRAM1L1, TRAPPC2B, TREM2, TREX1, TRH, TRIB2, TRIM27, TRIM29, TRIM32, TRIM37, TRIM39, TRIM41, TRIM5, TRIM68, TRIM9, TRIOBP, TRMT2B, TRMU, TRPC5, TRPC7, TRPM1, TRPM2, TRPV1, TRPV2, TRPV4, TSC1, TSPAN12, TSPAN8, TSPO, TSSK4, TTK, TTLL13, TUBA1A, TUBA1B, TUBA8, TUBB2A, TUBB2B, TUBB6, TUBGCP6, TULP3, TWIST1, TWIST2, TWSG1, TXNDC17, TYROBP, UBA3, UBA52, UBASH3B, UBB, UBC, UBE2C, UBE2K, UBL4A, UBQLN4, UBR5, UBTFL1, UCP1, UFL1, UGT1A1, UGT2B15, UGT8, UNC13D, UNC45B, UQCRB, UQCRC2, USP1, USP17L5, USP17L8, USP31, USP44, USP5, USP50, USP7, USP9X, VAMP7, VANGL1, VASP, VAX1, VCP, VDAC2, VDAC3, VEGFA, VEGFD, VGLL2, VIL1, VIP, VMP1, VPS25, VPS37C, VSNL1, VTI1A, VTN, VWA2, WASF3, WASHC2C, WDR1, WDR48, WDR83, WFS1, WIZ, WNK2, WNK3, WNT1, WNT5A, WNT5B, WNT6, WNT7B, WNT8A, WRAP73, WRN, WT1, WTAP, WWP2, XAF1, XBP1, XPO4, XRCC5, XYLT1, YIF1A, YTHDC2, YWHAB, YWHAQ, ZBTB46, ZC4H2, ZDHHC2, ZFP36, ZFP36L1, ZFPM1, ZGRF1, ZMYND11, ZNF268, ZNF451, ZNF675, ZNF746, ZNHIT1, ZWINT, ZXDB
